Paper: PMC12441000
Source: Rummagene, which extracts columns of genes from supplementary tables. Genes are given as human symbols even where the study used another organism, and not in the table's order.

Column: BRB3-15-e70772-s001.xlsx-S3-Unnamed_25
Genes (33): SQOR, PCDH17, PHACTR2, GABRG1, KCNT2, MAP2K5, FTO, RERGL, ATP2A1, AKAP6, OLFM4, RIT2, FANCL, BDNF, TRHDE, TENM2, SEC16B, TFAP2B, TMEM18, GIPR, METTL4, ADCY3, PSMD4, KCNK3, ATP5F1E, THSD7B, GRID1, MC4R, RBX1, ARPP21, LRFN2, GNPDA2, C12orf42
